Paper: PMC10713875 (part 5 of 6)
Source: Rummagene, which extracts columns of genes from supplementary tables. Genes are given as human symbols even where the study used another organism, and not in the table's order.

Column: CTM2-13-e1503-s002.xlsx-CD8effector_PDvsH-Unnamed_0
Caption: and PDDM, we investigated the DEGs for each cell type (Figure 2A and Tables **S3**)  Supporting information  Click here for additional data file
Genes (1447): AAK1 AAMP ABCF1 ABHD17A ABI1 ABRACL ACAA2 ACADM ACAP1 ACBD3 ACBD5 ACIN1 ACOT13 ACSL4 ACTR2 ACTR3 ADA ADAM8 ADAP1 ADD1 ADGRG5 ADNP AFG3L2 AGTRAP AHCTF1 AHNAK AHSA1 AIDA AK6 AKNA AKT3 ALDH9A1 AMD1 ANAPC11 ANKLE2 ANKRD28 ANP32A ANP32B ANTKMT ANTXR2 ANXA1 ANXA2 ANXA5 ANXA6 AP2B1 AP2S1 APBB1IP API5 APLP2 APOBEC3C APOBEC3G APOBR APOL3 APOL6 APPL1 APRT ARCN1 ARF1 ARFGEF1 ARHGAP25 ARHGAP30 ARHGAP45 ARHGDIA ARHGEF2 ARID5B ARL1 ARL14EP ARL2 ARL4A ARL4C ARL5A ARL6IP1 ARL6IP5 ARL8B ARLN ARPC1B ARPC3 ARPC4 ARPC5 ARPC5L ARPP19 ASCL2 ASF1A ASXL1 ATAD2 ATF4 ATG101 ATG2A ATG3 ATMIN ATP2B1 ATP2B4 ATP5F1B ATP5F1C ATP5F1D ATP5F1E ATP5IF1 ATP5MC2 ATP5MC3 ATP5ME ATP5MF ATP5MG ATP5MJ ATP5MK ATP5PB ATP5PD ATP5PF ATP6V0C ATP6V0E1 ATP6V1F ATP8A1 ATR ATXN7L3B AURKAIP1 B2M BACC1 BATF BAZ1B BAZ2B BCL11B BDP1 BIN1 BLOC1S1 BLOC1S4 BLOC1S6 BNIP2 BOD1L1 BOLA3 BORCS6 BPGM BRD2 BRD7 BRD8 BRK1 BST2 BTG1 BZW1 C11orf58 C12orf57 C12orf75 C14orf119 C16orf54 C18orf32 C19orf53 C1D C1orf162 C1orf56 C21orf91 C9orf78 CACYBP CALCOCO2 CALHM2 CALM1 CALM2 CAMK2N1 CAP1 CAPN2 CAPNS1 CAPRIN1 CAPZA1 CAPZA2 CASP1 CASP4 CASP8AP2 CAST CBL CBLB CBX3 CCDC107 CCDC112 CCDC28A CCDC85B CCL3 CCL3L1 CCL4 CCL4L2 CCL5 CCND2 CCNH CCNL1 CCT2 CCT3 CCT4 CCT5 CCT6A CCT7 CCT8 CD2 CD247 CD2AP CD300A CD320 CD37 CD3G CD4 CD44 CD46 CD47 CD48 CD5 CD52 CD55 CD58 CD6 CD63 CD81 CD8A CD8B CD99 CDC26 CDC27 CDC37 CDC40 CDC42 CDC42EP3 CDC42SE2 CDC5L CDC73 CDK2AP2 CDK5RAP2 CDKN2D CDV3 CEBPB CEBPG CELF2 CEMIP2 CENPB CENPK CEP350 CFAP97 CFDP1 CFL1 CGGBP1 CHCHD1 CHCHD10 CHCHD2 CHCHD3 CHCHD7 CHD4 CHD9 CHMP2A CHMP3 CHMP4A CHORDC1 CIAO2B CIB1 CIRBP CISD2 CISH CKLF CLEC2B CLIC1 CLIC3 CLINT1 CLN3 CLTA CLTC CMC1 CNOT4 CNOT6L CNPY2 COA4 COA6 COMMD6 COMMD8 COPB1 COPB2 COPE COPS4 COPS9 COQ10B COQ7 CORO1A COTL1 COX16 COX17 COX20 COX4I1 COX6A1 COX6B1 COX6C COX7A2 COX7A2L COX7B COX7C COX8A COXFA4 CPNE3 CRBN CREM CRIP1 CRTAM CRYBG1 CSK CSNK1A1 CSNK2A1 CSNK2A2 CSTB CTCF CTR9 CTSC CTSS CTU1 CUL3 CWC15 CX3CR1 CXCR3 CXCR4 CYB561D2 CYB5A CYTIP DAD1 DALRD3 DAXX DBI DCK DCTPP1 DDIT4 DDX1 DDX18 DDX21 DDX23 DDX39B DDX3Y DDX46 DDX5 DEDD2 DEGS1 DEK DENR DHRS7 DHX36 DHX38 DIAPH1 DIAPH2 DLGAP4 DNAJA1 DNAJA2 DNAJC1 DNAJC10 DNAJC19 DNAJC8 DNMT1 DOCK2 DOCK8 DOK2 DPH3 DPY30 DPYD DRAP1 DSTN DTD1 DTHD1 DUSP2 DYNC1I2 DYNLL1 DYNLRB1 DYNLT1 DYNLT3 DYRK2 EBAG9 ECH1 ECI2 EEA1 EEF1A1 EEF1B2 EEF1G EFHD2 EGLN2 EHD1 EHMT1 EID1 EIF1 EIF1AX EIF1AY EIF1B EIF2AK1 EIF2S1 EIF2S2 EIF3A EIF3D EIF3G EIF3K EIF4A1 EIF4A2 EIF4A3 EIF4B EIF4E2 EIF4E3 EIF4EBP2 EIF4G2 EIF5B EIF6 ELF1 ELOB ELOVL5 ELP5 EMB EMC6 EMP3 ENC1 ENO1 ENY2 EOMES EP300 EPRS1 EPSTI1 ERAP2 ERCC5 ERH ERP29 ESYT1 ETHE1 ETS1 EVI2A EVI2B EZR F2R FAM107B FAM133B FAM174C FAM89B FASLG FAU FCGR3A FCRL6 FDX1 FGFR1OP2 FIP1L1 FKBP3 FKBP5 FLOT1 FLT3LG FMR1 FNBP1 FNTA FOS FOXN3 FRG1 FTL FXR1 FYTTD1 G3BP1 G3BP2 GABARAP GABARAPL1 GABARAPL2 GADD45GIP1 GARRE1 GATA3 GBP1 GBP2 GBP5 GCLM GDI1 GDI2 GEMIN7 GIMAP1 GIMAP2 GIMAP4 GIMAP5 GIMAP6 GIMAP7 GLIPR1 GLIPR2 GLO1 GLS GMFG GNAI2 GNAI3 GNAS GNB1 GNG2 GNG5 GNLY GOLGA2 GOLGA8B GOPC GPATCH11 GPATCH8 GPKOW GPR171 GPR174 GPR183 GPSM3 GRB2 GRHPR GSTK1 GSTP1 GTF2A2 GTF2F1 GTF2I GTF3C6 GZMA GZMB GZMH GZMK H1-10 H1-2 H1-4 H2AC20 H2AZ1 H2AZ2 H3-3A H4C3 HADHA HCST HDGF HEATR5B HEBP2 HELB HERPUD1 HIGD2A HINT1 HLA-C HLA-DPB1 HLA-DQA2 HLA-DRB5 HLA-E HLA-F HMG20B HMGB1 HMGN3 HMGN4 HMOX2 HNRNPA1 HNRNPA2B1 HNRNPAB HNRNPF HNRNPK HOPX HOXB2 HP1BP3 HPGD HSP90AA1 HSP90AB1 HSP90B1 HSPA1A HSPA8 HSPA9 HSPD1 HSPE1 HTATSF1 IARS2 ICAM3 ICE1 IDS IER2 IER3IP1 IER5 IER5L IFI27L2 IFI6 IFITM1 IFITM2 IFNAR1 IFNG IGFLR1 IK IKZF3 IL10RA IL16 IL27RA IL2RB IL2RG IL32 IL7R ILK IMPA1 ING2 INPP4B IP6K2 IQGAP1 IRF1 IRF2 ISCA2 ISCU ISG20 ITGA4 ITGAL ITGAM ITGB1 ITGB1BP1 ITGB2 ITM2A ITM2B JAGN1 JAK1 JAKMIP2 JPT1 JTB JUND KCNAB2 KGD4 KIAA0040 KIF13B KIF21A KIF2A KIF5B KLF13 KLF6 KLF9 KLRC2 KLRC3 KLRC4 KLRD1 KLRF1 KLRG1 KMT2A KPNA4 KRAS KRCC1 KRTCAP2 KTN1 LAIR2 LAMTOR4 LAMTOR5 LARP1 LARS1 LAX1 LBH LBR LCK LCP1 LCP2 LEO1 LEPROTL1 LFNG LGALS1 LIMA1 LIME1 LITAF LIX1L LMO4 LPAR6 LRIF1 LRRFIP1 LSM10 LSM12 LSM14A LSM6 LSM7 LSP1 LTB LY6E LY9 LYAR LYSMD2 LYZ MAF MAGOH MALSU1 MANF MAP1LC3B MAP3K12 MAP3K4 MAP3K8 MAP4 MARCHF7 MARCKSL1 MAT2B MATK MAZ MBD2 MBNL1 MBP MCL1 MCM3 MDFIC MDH1 MDM2 ME2 MESD METRNL METTL2B MFAP1 MGAT2 MGAT4A MGST3 MIA2 MIA3 MIB1 MICOS10 MICOS13 MIEN1 MIER1 MIF MKNK2 MOB1A MOB3A MORC3 MORF4L1 MORF4L2 MPC2 MPLKIP MRFAP1 MRFAP1L1 MRPL14 MRPL20 MRPL22 MRPL33 MRPL41 MRPL46 MRPL51 MRPL52 MRPL54 MRPL57 MRPS18C MRPS24 MRPS26 MRPS28 MRPS31 MRPS33 MRPS34 MRPS5 MRPS9 MSN MT-ATP6 MT-ATP8 MT-CO1 MT-CO2 MT-CO3 MT-CYB MT-ND3 MT-ND4 MT-ND4L MT-ND5 MT-ND6 MT1E MT2A MTDH MTIF3 MTLN MTPN MTSS1 MXRA7 MYADM MYBL1 MYCBP MYCBP2 MYL12A MYL12B MYL6 MYOM2 MZT2B NACA NAP1L1 NARS1 NBDY NBPF19 NCK1 NCOA4 NCOR1 NCR3 NDUFA1 NDUFA12 NDUFA13 NDUFA2 NDUFA3 NDUFA6 NDUFA7 NDUFAB1 NDUFAF3 NDUFAF4 NDUFB1 NDUFB10 NDUFB2 NDUFB3 NDUFB4 NDUFB6 NDUFB7 NDUFB8 NDUFB9 NDUFC1 NDUFC2 NDUFS6 NDUFV2 NEDD8 NEU1 NFIL3 NFKBIA NHERF1 NICOL1 NME2 NME6 NMT1 NOL7 NOP10 NOP53 NOP56 NPM1 NR3C1 NR4A2 NRBF2 NSA2 NUB1 NUBP1 NUCLEOLIN NUDC NUFIP2 NUP50 OASL OAZ1 OCIAD1 OGDH OPTN ORMDL3 OSBP OSBPL8 OST4 OSTC OSTF1 PA2G4 PABPC1 PAFAH1B1 PAG1 PAIP1 PAIP2 PAK2 PARK7 PARP1 PATL2 PBDC1 PBRM1 PBXIP1 PCBP1 PCBP2 PCID2 PCM1 PCMT1 PCSK7 PDCD10 PDCD4 PDCD5 PDCD7 PDE3B PDE4D PDLIM2 PET100 PFDN1 PFDN2 PFDN4 PFDN5 PFDN6 PFKP PFN1 PHAX PIGF PIH1D1 PIK3CG PIK3IP1 PIM1 PIM2 PITPNB PKM PLAAT3 PLAAT4 PLAC8 PLCG2 PLEC PLEK PLEKHG3 PLP2 PLPBP PMVK PNP PNPLA8 PNRC1 PNRC2 POGK POLD4 POLR1D POLR1H POLR2F POLR2J3 POLR2K POLR2L PPDPF PPIA PPIB PPID PPIL4 PPM1G PPP1CB PPP1R12A PPP1R15A PPP1R15B PPP1R18 PPP2R2B PPP3CA PPP4R3A PPP4R3B PPP6R1 PRDM1 PRDX1 PRDX3 PRDX5 PRELID1 PRF1 PRKACB PRKDC PRMT2 PRNP PRP4K PRPF40A PRR5L PRRC2C PSAP PSIP1 PSMA2 PSMA4 PSMA5 PSMA6 PSMA7 PSMB10 PSMB2 PSMB3 PSMB8 PSMC4 PSMD14 PSMD2 PSMD4 PSMD8 PSMD9 PSME1 PSTPIP1 PTBP3 PTEN PTGDR PTGES3 PTPN4 PTPN6 PTPRA PTPRC PURA PWP1 PYCARD PYURF R3HDM2 RAB10 RAB11FIP1 RAB14 RAB1B RAB29 RAB2A RAB4B RAB8A RAB8B RABEP1 RAC1 RAC2 RACK1 RAD23A RALBP1 RALGDS RAN RAP1A RAP1GAP2 RAP2B RASA3 RASAL3 RASGRP1 RB1 RBIS RBL2 RBM18 RBM26 RBM27 RBM38 RBM8A RBX1 RCSD1 RDX RECQL RESF1 REST REXO2 REXO4 RFX1 RGCC RGS1 RGS14 RGS19 RHEB RHOA RHOC RHOH RIPOR2 RNASEK RNASET2 RNF115 RNF167 RNF169 RNF181 RNF213 RNH1 ROCK1 ROCK2 ROMO1 RPA2 RPL10 RPL10A RPL11 RPL13 RPL13A RPL14 RPL15 RPL17 RPL18 RPL18A RPL19 RPL21 RPL22 RPL23 RPL23A RPL24 RPL26 RPL27 RPL27A RPL29 RPL3 RPL30 RPL31 RPL32 RPL34 RPL35 RPL35A RPL36 RPL36A RPL36AL RPL37 RPL37A RPL38 RPL39 RPL4 RPL41 RPL5 RPL6 RPL7 RPL7A RPL7L1 RPL9 RPLP0 RPLP1 RPLP2 RPP21 RPP38 RPS10 RPS11 RPS12 RPS13 RPS14 RPS15 RPS15A RPS16 RPS17 RPS18 RPS19 RPS2 RPS20 RPS21 RPS23 RPS24 RPS25 RPS27 RPS27A RPS27L RPS28 RPS29 RPS3 RPS3A RPS4X RPS4Y1 RPS5 RPS6 RPS7 RPS8 RPS9 RPSA RSBN1L RSL24D1 RSRC2 RTN4 RTRAF RWDD1 S100A10 S100A11 S100A4 S100A6 S1PR1 S1PR4 S1PR5 SAMD1 SAMD3 SAP18 SAP30 SARAF SARNP SASH3 SAT1 SCAF11 SCML4 SCP2 SDF2 SDF2L1 SEC11C SEC61B SEC61G SEC62 SELENOF SELENOH SELENOS SELL SEM1 SENP6 SEPHS2 SEPTIN1 SEPTIN2 SEPTIN6 SEPTIN7 SEPTIN9 SERBP1 SERP1 SET SF1 SF3B1 SF3B5 SF3B6 SFPQ SFT2D1 SFT2D2 SH2D1A SH2D2A SH2D3C SH3BGRL3 SH3BP5 SH3GLB1 SH3KBP1 SHOC2 SIRAL2 SIT1 SIVA1 SKA2 SKAP2 SKP1 SLA2 SLAMF1 SLAMF7 SLC25A24 SLC25A5 SLC25A6 SLC38A2 SLC4A7 SLC66A3 SLC75A1 SLFN5 SLIRP SLK SLTM SMAD7 SMAP2 SMARCA5 SMC3 SMC5 SMDT1 SMIM26 SMIM30 SMNDC1 SNRPA SNRPB SNRPD1 SNRPD2 SNRPD3 SNRPE SNRPF SNRPG SNU13 SNX18 SNX3 SNX6 SOCS1 SOD1 SOD2 SON SOS1 SPAG7 SPATA13 SPCS2 SPCS3 SPEN SPN SPOCK2 SPON2 SPSB2 SPTAN1 SPTY2D1 SQSTM1 SRGN SRI SRP14 SRP19 SRP54 SRP68 SRP9 SRPRA SRRM2 SRSF3 SRSF5 SRSF9 SSB SSBP1 SSBP3 SSNA1 SSR2 ST6GAL1 ST8SIA4 STAG2 STARD3NL STAT5B STAU1 STK10 STK17A STK17B STK24 STK26 STK38 STMN1 STN1 STRN STUB1 STX7 STXBP3 SUB1 SUDS3 SUGT1 SUMO1 SUMO2 SUN2 SUPT16H SUPT4H1 SYF2 SYNCRIP SYNE1 SYNRG SYTL2 SYTL3 TAF10 TAF7 TAGLN2 TALDO1 TANK TAOK3 TARS1 TAX1BP1 TBC1D10C TBCA TC2N TCEA1 TCHP TCP1 TDG TERF2 TERF2IP TES TEX264 TFAM TGFB1 TGFBR1 TGFBR3 THAP12 THAP5 THEMIS THOC3 THOC7 THRA THRAP3 THUMPD1 TIAL1 TIPRL TLE4 TLE5 TLN1 TM9SF2 TMA7 TMBIM4 TMBIM6 TMCO1 TMED10 TMED5 TMEM120B TMEM126A TMEM126B TMEM14B TMEM167A TMEM223 TMEM238 TMEM250 TMEM258 TMEM35B TMEM50A TMOD3 TMPO TMSB10 TMSB4X TMX1 TNFAIP3 TNFAIP8 TNFSF10 TNFSF14 TNIK TOB2 TOMM20 TOMM5 TOMM6 TOMM7 TOP1 TOR1AIP1 TPGS2 TPM3 TPM4 TPR TPST2 TPT1 TRA2A TRADD TRAM1 TRANK1 TRAPPC5 TRAT1 TRIM52 TRIM69 TRIP12 TRIR TRMT112 TRNT1 TRPS1 TRPV2 TRRAP TSC22D3 TSPAN2 TSPAN3 TSPAN32 TSPO TSPYL1 TSPYL2 TTC1 TUBA1A TUBA1B TUBA1C TUBA4A TUBB TUBB4B TUFM TUT7 TWF2 TXLNA TXN TXNDC17 TXNIP TXNL1 TYROBP TYW3 UBA2 UBA52 UBC UBE2L3 UBE2M UBE2N UBE2Q1 UBE2S UBE2V1 UBL5 UBQLN1 UBR2 UBTF UBXN1 UBXN4 UGCG UQCR10 UQCR11 UQCRB UQCRH URI1 USP1 USP14 USP15 USP34 UTP11 UXT VAMP8 VASP VBP1 VCL VDAC1 VDAC2 VEZF1 VIM VKORC1 VPS13C VPS28 VPS29 VPS35 VPS36 VPS4B WASHC2A WBP4 WDR70 WDR82 WDR83OS WIPF1 XBP1 XCL2 XIAP XPA XPC XPO1 XRCC5 YAF2 YBX1 YPEL1 YPEL5 YTHDC1 YWHAB YWHAE YWHAH YWHAQ YWHAZ YY1 ZBTB11 ZBTB4 ZBTB7A ZC3H13 ZC3H15 ZEB2 ZFAND6 ZFP36 ZFP36L1 ZFP36L2 ZFR ZMAT2 ZNF217 ZNF683 ZNF706 ZNF830 ZNG1E ZNHIT1 ZNRF2

Column: CTM2-13-e1503-s002.xlsx-CD8memory_PDvsH-Unnamed_0
Caption: and PDDM, we investigated the DEGs for each cell type (Figure 2A and Tables **S3**)  Supporting information  Click here for additional data file
Genes (277): ACTR2 ACTR3 AHNAK ANXA1 ANXA2 ANXA6 AP2B1 APBB1IP APOBEC3C APOBEC3G ARHGAP25 ARID5B ARPC1B ARPC4 ARPC5 ARPC5L ATP2B4 ATP5F1E ATP5ME ATP5MG ATP5MJ ATP5MK ATP5PF BCL11B BTG1 C12orf75 CALM1 CAPN2 CCL3L1 CCL4L2 CCL5 CD2 CD3D CD3G CD52 CD55 CD74 CD81 CD99 CDC42EP3 CDKN2D CEMIP2 CFL1 CIRBP CLEC2B CLIC1 CMC1 CNOT6L COMMD6 COPS9 COX17 COX7B COX7C CREM CRIP1 CRYBG1 CSK CTSC CX3CR1 CXCR4 CYTIP DBI DDIT4 DDX3Y DDX5 DIAPH1 DNAJA1 DOK2 DSTN DUSP2 DYNLL1 DYNLT1 DYRK2 EEF1G EFHD2 EHD1 EIF4G2 EMP3 EOMES FERMT3 FKBP5 FLNA FTH1 GABARAP GADD45A GAPDH GATA3 GBP5 GIMAP1 GIMAP4 GIMAP5 GIMAP7 GLIPR1 GLIPR2 GPR183 GZMA GZMH GZMK H2AC20 H3-3A H4C3 HCST HERPUD1 HLA-B HLA-DPB1 HLA-DQA2 HLA-DRB5 HNRNPF HNRNPM HOPX HSP90AA1 IER2 IFITM1 IFNG IKZF3 IL16 IL27RA IL2RG IL32 INPP4B ISG20 ITGAL ITGB2 JUND KDM5D KLF6 KLF9 KLRK1 KMT2A KRTCAP2 LAIR2 LBH LCP1 LCP2 LEPROTL1 LGALS1 LIME1 LSP1 MAL MBD2 MBNL1 MBP MICOS10 MIF MT-ND3 MT-ND4L MT-ND5 MYL12A MYL12B MYL6 NDUFA1 NDUFA13 NDUFA3 NDUFB1 NDUFB3 NFKBIA NHERF1 NKG7 NSA2 OAZ1 PAIP2 PDE3B PDE4B PDE4D PFN1 PIK3IP1 PIK3R1 PLAAT4 PLCG2 PLEK POLR2L PPIA PPP1R18 PRDM1 PSMA2 PSMA5 PSMB10 PSMD9 PSME1 PTMS PTPRC RAB8B RAC2 RGS1 RNASEK RNF125 RNF213 ROMO1 RPL12 RPL13A RPL17 RPL23 RPL23A RPL24 RPL26 RPL27 RPL27A RPL28 RPL31 RPL35 RPL36 RPL36A RPL36AL RPL37 RPL37A RPL38 RPL39 RPL41 RPL6 RPL8 RPLP2 RPS11 RPS17 RPS20 RPS21 RPS26 RPS27 RPS28 RPS29 RPS3A RPS4Y1 RPS7 RPS9 S100A10 S100A11 S100A4 S100A6 SAMD3 SARAF SC5D SEPTIN1 SEPTIN7 SERBP1 SF1 SH2D1A SH3BGRL3 SH3KBP1 SIRAL2 SIT1 SKP1 SLAMF7 SLC38A2 SMAP2 SNRPF SOCS1 SON SPCS3 SRP14 STK17A SUPT4H1 SYNE1 SYTL3 TANK TBCA TES THEMIS TLE5 TLN1 TMA7 TMCO1 TMEM35B TMSB4X TNFAIP3 TNFSF8 TOMM6 TOMM7 TPM3 TSC22D3 TXNIP UBE2V1 UBL5 UQCR11 VAMP8 VASP VIM YWHAZ ZFP36L2

Column: CTM2-13-e1503-s002.xlsx-CD4effector_PDvsH-Unnamed_0
Caption: and PDDM, we investigated the DEGs for each cell type (Figure 2A and Tables **S3**)  Supporting information  Click here for additional data file
Genes (585): AAK1 ABHD17A ABRACL ACAP1 ACTB ACTR2 ACTR3 ADD3 AHNAK AKAP13 ANKRD28 ANXA1 APBB1IP ARHGAP25 ARHGAP30 ARHGEF2 ARID5A ARID5B ARPC1B ARPC3 ARPC4 ARPC5 ASNSD1 ATF7IP2 ATMIN ATP2B4 ATP5F1E ATP5IF1 ATP5MC3 ATP5ME ATP5MF ATP5MG ATP5MJ ATP5MK ATP5PD ATP5PF ATP6V0E1 ATP8B2 B2M B4GALT1 BCL11B BCL2 BHLHE40 BIN1 BRD2 BTG1 C14orf119 C16orf54 C19orf53 C1orf162 C1orf56 CALM1 CALM2 CAP1 CARHSP1 CAST CBLB CCL4 CCL5 CCND3 CD2 CD247 CD3D CD3G CD4 CD44 CD48 CD52 CD55 CD63 CD69 CD81 CD99 CDC14A CDC42 CDC42EP3 CDC42SE2 CDKN2D CEBPD CELF2 CEMIP2 CENPK CFL1 CHCHD2 CHD4 CHLSN CHORDC1 CHURC1 CIB1 CIRBP CLEC2B CLEC2D CLTA CMC1 CNOT6L COA6 COMMD6 COPS9 CORO1A COTL1 COX16 COX17 COX6A1 COX6B1 COX6C COX7A2 COX7B COX7C COX8A COXFA4 CREM CRIP1 CRIP2 CRYBG1 CSK CST7 CSTB CTDSP2 CTSC CTSS CWC15 CXCR3 CXCR4 CYBA CYTIP DBI DDIT4 DDX3Y DDX5 DEK DNAJA1 DOK2 DUSP2 DYNC1I2 DYNLL1 DYNLRB1 DYNLT1 DYRK2 EEF1G EEF2 EFHD2 EHD1 EIF1AY EIF2AK2 EIF2S3 EIF4E3 EIF4G2 ELOB EMP3 ERN1 ETS1 EVI2A EVI2B FAM107B FAM177A1 FBXO32 FGFBP2 FKBP5 FLNA FLT3LG FMN1 FNBP1 FOS FOSB FXYD7 FYB1 GABARAP GABARAPL2 GCSAM GIMAP1 GIMAP4 GIMAP5 GIMAP6 GIMAP7 GLIPR1 GMFG GNAI2 GNG5 GNLY GPR171 GPR174 GPR183 GPSM3 GPX4 GSTK1 GSTP1 GZMB GZMH H1-2 H2AC20 H2AZ1 H3-3A H4C3 HCST HERPUD1 HLA-B HLA-C HLA-DPB1 HLA-DRA HLA-F HMGN1 HMGN2 HMGN4 HNRNPA1 HNRNPA2B1 HNRNPC HNRNPF HNRNPK HNRNPM HP1BP3 HSP90AA1 HSP90B1 HSPA1A HSPA8 HSPE1 ID2 IER2 IFI44L IFI6 IFITM1 IFITM2 IL10RA IL16 IL27RA IL2RG IL32 IL6R IL6ST INPP4B IPCEF1 IRF1 IRF2BP2 IRF9 ISG15 ISG20 ITGA4 ITGAL ITGB1 ITGB2 ITK ITM2B JPT1 JTB JUN JUNB JUND KDM5D KIAA0040 KLF6 KLF9 KMT2A KRT10 KRTCAP2 KTN1 LAMTOR4 LAT LBH LCK LCP1 LDHB LEPROTL1 LFNG LGALS1 LIMD2 LIME1 LPAR6 LSP1 LTB LY6E LY9 LYSMD2 MAF MAT2B MBD2 MBNL1 MBP MCL1 MICOS10 MID1IP1 MIF MITD1 MOB3A MRFAP1L1 MRPL51 MRPS18C MRPS6 MT-ATP8 MT-CO1 MT-CO3 MT-CYB MT-ND3 MT-ND4L MT-ND5 MTPN MX1 MYADM MYBL1 MYL12B MYL6 MYO1F N4BP2 NAGK NAP1L1 NCOR2 NDUFA1 NDUFA12 NDUFA13 NDUFA3 NDUFB1 NDUFB11 NDUFB2 NDUFB3 NDUFB4 NDUFC1 NEDD8 NFKBIA NFKBIZ NHERF1 NIBAN1 NLRC3 NMT1 NOP10 NR4A2 NSA2 OAZ1 OST4 OSTF1 PAIP2 PARP8 PCBP1 PCBP2 PDE3B PDE4B PDE4D PDE7A PER1 PET100 PFDN5 PFDN6 PFN1 PHF20 PIK3IP1 PIK3R1 PIM1 PLAAT4 PLCG2 PLEK PLEKHO1 PNRC1 POLD4 POLR2L POU2F2 PPIA PPP1CA PPP1R15A PPP1R18 PRDM1 PRELID1 PRF1 PRKACB PSD4 PSMA5 PSMA7 PSMB10 PSMB3 PSMB8 PSMD9 PSME1 PTGER2 PTGES3 PTMA PTP4A2 PTPN6 PTPRC PYHIN1 RAB1B RAB8B RAC2 RASSF3 RBMS1 RBX1 RCSD1 RGCC RGS1 RHOA RICTOR RIN3 RIPOR2 RNASEK RNF125 RNF157 RNF19A RNF213 RPA2 RPL10A RPL12 RPL13A RPL17 RPL21 RPL22 RPL23 RPL23A RPL24 RPL26 RPL27 RPL27A RPL28 RPL30 RPL31 RPL34 RPL35 RPL35A RPL36 RPL36A RPL36AL RPL37 RPL37A RPL38 RPL39 RPL41 RPL6 RPL7 RPL8 RPL9 RPLP1 RPLP2 RPS11 RPS14 RPS15A RPS16 RPS17 RPS18 RPS19 RPS20 RPS21 RPS23 RPS25 RPS26 RPS27 RPS27L RPS28 RPS29 RPS4Y1 RPS6 RPS7 RPS8 RPS9 RUNX2 S100A11 S100A4 S100A6 S100A9 S1PR1 SAMD1 SARAF SATB1 SC5D SCAF11 SDR42E2 SEC61B SEC61G SEC62 SELENOH SEM1 SEPTIN7 SERBP1 SF1 SH3BGRL SH3BGRL3 SIRAL2 SKP1 SLA SLC25A6 SLC38A2 SLFN5 SMAP2 SNRPB SNRPD2 SNRPG SNU13 SOCS1 SOCS3 SOD1 SPART SPCS2 SPN SQSTM1 SRP14 SRP9 SRSF3 SRSF5 SRSF9 ST6GAL1 STAT3 STAT4 STK17A STK38 STXBP3 SUB1 SUMO2 SUN2 SYF2 SYNJ2 SYTL3 TAGAP TAGLN2 TAPBP TBC1D10C TBCA TCF7 TENT5C TES TGFB1 THOC3 TIPARP TLE4 TLE5 TLN1 TMA7 TMBIM4 TMBIM6 TMCO1 TMEM258 TMEM35B TMEM50B TMEM59 TMSB10 TMSB4X TNFAIP3 TNFAIP8 TNFSF10 TNFSF8 TOB1 TOB2 TOMM6 TOMM7 TPM3 TPT1 TRAF1 TRAF3IP3 TRAPPC1 TRAPPC5 TRIM22 TRMT112 TSC22D3 TSHZ2 TSPO TUBA1A TUBA1B TUBA4A TXK TXNIP TYMP TYROBP UBA52 UBALD2 UBB UBE2V1 UBL5 UCP2 UGCG UGP2 UQCR10 UQCR11 UQCRB USP9Y VAMP8 VBP1 VIM VSIR WIPF1 XAF1 XRRA1 YIPF4 YPEL3 YPEL5 YWHAE YWHAZ ZBTB16 ZC3H12D ZFP36 ZFP36L1 ZFP36L2 ZNF217 ZYX

Column: CTM2-13-e1503-s002.xlsx-Treg_PDvsH-Unnamed_0
Caption: and PDDM, we investigated the DEGs for each cell type (Figure 2A and Tables **S3**)  Supporting information  Click here for additional data file
Genes (75): ARID5B ATP5F1E ATP5ME BIN1 BTG1 CD2 CD52 CEMIP2 CRIP1 CRYBG1 CXCR4 CYTIP DDIT4 DYNLL1 EMP3 EVI2A FHIT FKBP5 GIMAP7 H4C3 HERPUD1 HPGD IFI44L IFITM1 JUND KLF9 MIF MT-CO1 MT-ND3 NFKBIA NINJ2 PIK3IP1 PIK3R1 PLCG2 PRDM1 PTPRC RGCC RGS1 RNF19A RPL13A RPL23A RPL27A RPL31 RPL37 RPL38 RPL39 RPLP2 RPS17 RPS20 RPS21 RPS26 RPS27 RPS28 RPS29 RPS8 S100A11 SARAF SLFN5 SOCS1 SRGN STAT3 STK4 TMA7 TMSB4X TNFSF8 TOMM7 TPT1 TRAF3IP3 TSC22D3 TUBA1A TXNIP UBL5 UGP2 ZFP36L1 ZFP36L2
